Source: Rummagene, which extracts columns of genes from supplementary tables. Genes are given as human symbols even where the study used another organism, and not in the table's order.

Genes (5): IKZF3 KCNH5 PPARGC1A STAT4 ULK4
Column: 41431_2021_Article_854.nxml--Gene
Caption: The regions that were found to be significant at the genome-wide level (LRT > **2**)  Significant (LRT > 20.88) and suggestive (19.55 < LRT < 20.88) non-HLA regions identified by using the RHM methodSTAT4ULK4NFKB1/MANBATNFSF15/TNFSF8KCNH5IKZF3IQCJ-SCHIP1/IL12APPARGC1A

Paper: PMC8385030
